Source: Rummagene, which extracts columns of genes from supplementary tables. Genes are given as human symbols even where the study used another organism, and not in the table's order.

Genes (751): ABCA2, ABCA5, ABI3, ABLIM1, ABRAXAS1, ACOT7, ACTA2, ACTG2, ACTN1, ACTN4, ACVR1C, ACVR2A, ADAM19, ADAM23, ADAT2, ADCY3, ADISSP, ADPRH, ADPRM, AFAP1, AFF4, AK9, AKAP3, AKAP5, AKIP1, AKIRIN2, ALS2CL, AMIGO1, AMZ1, ANK3, ANKRD55, ANKS6, ANTKMT, AP3M2, APOBEC3C, APOBEC3G, APOBEC3H, AREG, ARG1, ARHGAP17, ARHGAP21, ARHGAP5, ARHGDIA, ARHGEF12, ARID3B, ARMH1, ARSB, ARSG, ASF1B, ASPM, ASXL1, ATAD3A, ATP11C, ATXN7L3B, AURKA, AURKB, AXIN2, B4GALT3, BABAM2, BARD1, BATF, BAZ2A, BCAT1, BCL2L1, BCL2L11, BCL3, BCL6, BEST1, BEX3, BIRC2, BIRC5, BLTP3B, BMAL2, BMERB1, BRCA1, BRCA2, BTG3, BTLA, BTN2A2, BUB1, BUB1B, C12orf75, C16orf86, C1QTNF6, C1orf162, C3AR1, CA13, CACNA1I, CADM1, CAND2, CAPN7, CARD16, CARS1, CASD1, CASK, CASP1, CASP10, CASP3, CASP6, CCDC141, CCL22, CCL3, CCNA2, CCNB1, CCNB2, CCND2, CCNE1, CCNG2, CCR1, CCR10, CCR5, CCR8, CCRL2, CD101, CD177, CD226, CD244, CD300LD, CD40LG, CD58, CD70, CD74, CD83, CD8A, CD8B, CDC20, CDC25C, CDC37L1, CDC45, CDCA2, CDCA5, CDCA8, CDIP1, CDK1, CDK5R1, CDKN2A, CDKN3, CDR2, CEACAM4, CENPA, CENPE, CENPM, CEP170, CEP55, CEP85L, CFAP36, CFAP97, CFH, CH25H, CHD7, CHRNA6, CIBAR1, CISH, CITED2, CKAP2L, CLIC1, CLNK, CMC1, CNIH3, COL5A1, COL9A2, COMMD7, COQ8A, CPNE2, CPPED1, CRADD, CREB3L2, CRYBG3, CSF1, CSF2RB, CST7, CSTF2, CTNNAL1, CTSA, CTSC, CTSL, CTSW, CUBN, CX3CR1, CXCL13, CXCR3, CXCR6, CYSLTR1, CYTH3, DAB2IP, DCAF16, DDB2, DDIT4, DDX52, DEGS1, DENND5A, DENND6A, DEPDC1B, DHFR, DKK3, DLEC1, DLGAP4, DLGAP5, DNAH8, DNPH1, DOK2, DOK5, DORIP1, DSE, DUSP10, DUSP16, DUSP22, DUSP4, DUSP6, E2F1, E2F2, EBI3, EDAR, EED, EFHD2, EHHADH, EIF3CL, EIF3E, EIF4G3, ELK4, EME2, EML2, ENC1, ENTPD1, EPGN, EPHB1, ERI1, ERMP1, ESCO2, ESPL1, ETV6, EXO1, EZH2, F2RL1, F5, FAAH2, FAM111B, FAM117B, FAM153A, FAN1, FANCI, FBLN5, FBXO32, FBXO41, FCGR3A, FCRL3, FCRL6, FERRY3, FGR, FHL1, FIRRM, FKBP1A, FKBP5, FLNA, FLVCR2, FMNL1, FOS, FOSL2, FOXJ3, FOXM1, FOXP3, FRY, FUT7, FYCO1, FZD3, GABARAPL1, GADD45A, GAL3ST4, GALNT12, GALNT3, GAS6, GBE1, GBP4, GBP5, GDF10, GDPD5, GIPR, GLI3, GNG7, GNG8, GNLY, GNPTAB, GOLM2, GPHRA, GPNMB, GPR183, GRAMD1B, GTF2A1, GTF3C1, GTSE1, GTSF1L, GZMB, H1-3, H1-4, H4C16, HAPLN3, HAVCR1, HAVCR2, HBB, HDAC9, HEG1, HELLS, HERPUD1, HIPK2, HLA-DMA, HLA-DMB, HLA-DOA, HLA-DPA1, HLA-DPB1, HLA-DQA1, HLA-DRA, HLA-DRB1, HLA-DRB5, HMBS, HMMR, HMOX1, HPGD, HRH2, HS3ST3B1, HSF2, HTATIP2, HTT, HUWE1, ICAM1, IFNLR1, IKZF2, IKZF4, IL12RB1, IL12RB2, IL15RA, IL18R1, IL1R1, IL1R2, IL2, IL2RA, IL2RB, IL6ST, IL7, IL7R, ILK, INPP4B, INPP5F, IPO11, IRF1, IRF4, IRF9, ISG20L2, ITGA6, ITGAM, ITPK1, JAG1, JAKMIP1, JRKL, KANTR, KAT6B, KBTBD8, KCNK1, KCNK5, KCNQ1, KDM4B, KIAA1586, KIAA2013, KIF11, KIF15, KIF23, KIFC1, KLF8, KLF9, KLHL2, KLHL25, KLHL3, KLHL32, KLRB1, KNL1, KRTAP16-1, LAP3, LAYN, LDOC1, LIMK1, LIMS2, LMNB2, LMO7, LPAR6, LPCAT4, LRR1, LRRC2, LRRC32, LRRC37B, LRRC56, LTA, LTB4R, LXN, LZTS3, MAMDC4, MAP1LC3A, MAPK8IP3, MARCHF3, MARF1, MCAM, MCM10, MCM2, MEF2D, MEOX1, METRNL, MGAT5, MICAL2, MICAL3, MICU3, MID1IP1, MID2, MINDY2, MKI67, MKNK2, MLKL, MMD, MMRN1, MOB1B, MOB3C, MORN3, MPP7, MSC, MT1E, MT2A, MTMR8, MYO16, MYO1F, NABP1, NAMPT, NAP1L3, NARS2, NBEAL2, NBPF10, NCAPG, NCAPH, NCF4, NCR3, NDC80, NDRG1, NEDD9, NEFL, NFATC1, NFE2L3, NIBAN1, NKG7, NLRP3, NLRP6, NMRK1, NOC3L, NPC1, NR3C2, NRL, NSMF, NTNG2, NTRK1, NUF2, NUSAP1, OAS1, OASL, OLFM2, ORC4, OTUD3, PA2G4, PAK3, PAM, PARP15, PARPBP, PCNA, PCNX2, PCSK5, PDE4A, PDE5A, PDE7A, PDSS1, PELI2, PGAP1, PHF6, PIM3, PIP4P2, PIP5K1B, PITPNM2, PKMYT1, PKN3, PLAG1, PLAGL1, PLCL1, PLEK, PLK1, PM20D1, PMAIP1, PMCH, PNMA3, POLR2A, PORCN, POU2F2, PPP1R2C, PPP1R3F, PPP2R2B, PPP2R5B, PRC1, PRDM1, PRF1, PROB1, PRR11, PTGIR, PTMS, PTPN13, PTPN14, PTTG1, PUS3, PXK, PYROXD1, QTGAL, RAB24, RAB33A, RAB3IP, RASGEF1A, RASGRF2, RASGRP4, RASL11A, RCAN2, RCBTB2, REC8, RECK, RETREG1, REXO2, RFPL2, RFX2, RGPD1, RHEBL1, RIC3, RIMS3, RIN3, RIOX2, RIPK2, RLIM, RMP64, RNASEL, RNF157, RNF175, RPL22, RPL29, RPL36A, RPL41, RPS23, RPS5, RRAGD, RRM2, RTKN2, RTP4, RUFY3, S100A4, S100A6, SAMSN1, SARNP, SAT1, SCML1, SDCBP2, SEC14L1, SEC14L6, SELP, SELPLG, SEMA4A, SEMA5A, SEMA7A, SERINC5, SFMBT1, SGCE, SGMS1, SGO1, SGO2, SGPP1, SGSM1, SGTB, SH2D2A, SH3BGRL2, SH3RF3, SHMT2, SIKE1, SIRPB1, SKA1, SKAP2, SLAMF1, SLC12A6, SLC14A1, SLC16A1, SLC16A6, SLC1A4, SLC25A14, SLC25A19, SLC25A38, SLC25A40, SLC25A53, SLC27A3, SLC35D1, SLC35D2, SLC35F2, SLC36A4, SLC38A5, SLC39A8, SLC40A1, SLC41A1, SLC5A3, SLC9A9, SLCO4A1, SLFN12, SMCO4, SMIM3, SNRNP48, SNX10, SNX9, SOCS2, SORBS3, SOS2, SPART, SPC25, SPDYA, SPEG, SPP1, SPTSSB, SRM, SSBP2, ST6GALNAC1, ST6GALNAC4, ST8SIA1, STAM, STARD5, STARD9, STMN1, STT3B, SYNPO2, TADA2A, TAF1, TBC1D10A, TBC1D8, TBXAS1, TCAF1, TCF7, TDRD3, TEC, TGFA, TGFBI, TIMD4, TIPARP, TK1, TLCD5, TLR1, TMEM116, TMEM167B, TMEM200A, TMEM243, TMEM273, TMPRSS3, TMT1A, TNFRSF10D, TNFRSF11A, TNFRSF13B, TNFRSF18, TNFRSF1B, TNFRSF4, TNFRSF8, TNFRSF9, TNFSF8, TNIP1, TNIP3, TNPO1, TOB2, TOP2A, TOR4A, TP73, TPX2, TRDMT1, TRIM2, TRIM41, TRIP13, TROAP, TRPC1, TSHR, TSLIG3C, TTC24, TTK, TTN, TTYH3, TULP4, TXLNB, TYMP, TYMS, UBALD1, UBE2C, UBE2E1, UBE2E2, UBL7, UBXN8, UGP2, UHRF1, USP13, USP30, UTP3, UTS2, VDR, VIPR1, VPS54, VWA7, VWDE, WASHC3, WDR86, WHRN, XCL2, XKR9, XKRX, XPO4, ZBED2, ZBTB10, ZBTB32, ZBTB33, ZC2HC1A, ZCCHC14, ZCCHC18, ZDHHC14, ZEB2, ZFP14, ZFYVE9, ZMAT1, ZMYM2, ZNF124, ZNF141, ZNF155, ZNF25, ZNF280C, ZNF296, ZNF300, ZNF398, ZNF439, ZNF442, ZNF525, ZNF528, ZNF532, ZNF565, ZNF609, ZNF641, ZNF683, ZNF687, ZNF707, ZNF718, ZNF75D, ZNF780A, ZNF780B, ZNF852, ZNRF2, ZSWIM5, ZWINT, ZYX
Column: 41467_2020_17046_MOESM4_ESM.xlsx-I_868-Unnamed_1
Caption: from matched NI, I TDLNs, and tumors (see methods). We observed 2985, 868, and **1**  Supplementary Data 1

Genes (750): ABCA2, ABCA5, ABI3, ABLIM1, ABRAXAS1, ACOT7, ACTA2, ACTG2, ACTN1, ACTN4, ACVR1C, ACVR2A, ADAM19, ADAM23, ADAT2, ADCY3, ADISSP, ADPRH, ADPRM, AFAP1, AFF4, AK9, AKAP3, AKAP5, AKIP1, AKIRIN2, ALS2CL, AMIGO1, AMZ1, ANK3, ANKRD55, ANKS6, ANTKMT, AP3M2, APOBEC3C, APOBEC3G, APOBEC3H, AREG, ARG1, ARHGAP17, ARHGAP21, ARHGAP5, ARHGDIA, ARHGEF12, ARID3B, ARMH1, ARSB, ARSG, ASF1B, ASPM, ASXL1, ATAD3A, ATP11C, ATXN7L3B, AURKA, AURKB, AXIN2, B4GALT3, BABAM2, BARD1, BATF, BAZ2A, BCAT1, BCL2L1, BCL2L11, BCL3, BCL6, BEST1, BEX3, BIRC2, BIRC5, BLTP3B, BMAL2, BMERB1, BRCA1, BRCA2, BTG3, BTLA, BTN2A2, BUB1, BUB1B, C12orf75, C16orf86, C1QTNF6, C1orf162, C3AR1, CA13, CACNA1I, CADM1, CAND2, CAPN7, CARD16, CARS1, CASD1, CASK, CASP1, CASP10, CASP3, CASP6, CCDC141, CCL22, CCL3, CCNA2, CCNB1, CCNB2, CCND2, CCNE1, CCNG2, CCR1, CCR10, CCR5, CCR8, CCRL2, CD101, CD177, CD226, CD244, CD300LD, CD40LG, CD58, CD70, CD74, CD83, CD8A, CD8B, CDC20, CDC25C, CDC37L1, CDC45, CDCA2, CDCA5, CDCA8, CDIP1, CDK1, CDK5R1, CDKN2A, CDKN3, CDR2, CEACAM4, CENPA, CENPE, CENPM, CEP170, CEP55, CEP85L, CFAP36, CFAP97, CFH, CH25H, CHD7, CHRNA6, CIBAR1, CISH, CITED2, CKAP2L, CLIC1, CLNK, CMC1, CNIH3, COL5A1, COL9A2, COMMD7, COQ8A, CPNE2, CPPED1, CRADD, CREB3L2, CRYBG3, CSF1, CSF2RB, CST7, CSTF2, CTNNAL1, CTSA, CTSC, CTSL, CTSW, CUBN, CX3CR1, CXCL13, CXCR3, CXCR6, CYSLTR1, CYTH3, DAB2IP, DCAF16, DDB2, DDIT4, DDX52, DEGS1, DENND5A, DENND6A, DEPDC1B, DHFR, DKK3, DLEC1, DLGAP4, DLGAP5, DNAH8, DNPH1, DOK2, DOK5, DORIP1, DSE, DUSP10, DUSP16, DUSP22, DUSP4, DUSP6, E2F1, E2F2, EBI3, EDAR, EED, EFHD2, EHHADH, EIF3CL, EIF3E, EIF4G3, ELK4, EME2, EML2, ENC1, ENTPD1, EPGN, EPHB1, ERI1, ERMP1, ESCO2, ESPL1, ETV6, EXO1, EZH2, F2RL1, F5, FAAH2, FAM111B, FAM117B, FAM153A, FAN1, FANCI, FBLN5, FBXO32, FBXO41, FCGR3A, FCRL3, FCRL6, FERRY3, FGR, FHL1, FIRRM, FKBP1A, FKBP5, FLNA, FLVCR2, FMNL1, FOS, FOSL2, FOXJ3, FOXM1, FOXP3, FRY, FUT7, FYCO1, FZD3, GABARAPL1, GADD45A, GAL3ST4, GALNT12, GALNT3, GAS6, GBE1, GBP4, GBP5, GDF10, GDPD5, GIPR, GLI3, GNG7, GNG8, GNLY, GNPTAB, GOLM2, GPHRA, GPNMB, GPR183, GRAMD1B, GTF2A1, GTF3C1, GTSE1, GTSF1L, GZMB, H1-3, H1-4, H4C16, HAPLN3, HAVCR1, HAVCR2, HBB, HDAC9, HEG1, HELLS, HERPUD1, HIPK2, HLA-DMA, HLA-DMB, HLA-DOA, HLA-DPA1, HLA-DPB1, HLA-DQA1, HLA-DRA, HLA-DRB1, HLA-DRB5, HMBS, HMMR, HMOX1, HPGD, HRH2, HS3ST3B1, HSF2, HTATIP2, HTT, HUWE1, ICAM1, IFNLR1, IKZF2, IKZF4, IL12RB1, IL12RB2, IL15RA, IL18R1, IL1R1, IL1R2, IL2, IL2RA, IL2RB, IL6ST, IL7, IL7R, ILK, INPP4B, INPP5F, IPO11, IRF1, IRF4, IRF9, ISG20L2, ITGA6, ITGAM, ITPK1, JAG1, JAKMIP1, JRKL, KANTR, KAT6B, KBTBD8, KCNK1, KCNK5, KCNQ1, KDM4B, KIAA1586, KIAA2013, KIF11, KIF15, KIF23, KIFC1, KLF8, KLF9, KLHL2, KLHL25, KLHL3, KLHL32, KLRB1, KNL1, KRTAP16-1, LAP3, LAYN, LDOC1, LIMK1, LIMS2, LMNB2, LMO7, LPAR6, LPCAT4, LRR1, LRRC2, LRRC32, LRRC37B, LRRC56, LTA, LTB4R, LXN, LZTS3, MAMDC4, MAP1LC3A, MAPK8IP3, MARF1, MCAM, MCM10, MCM2, MEF2D, MEOX1, METRNL, MGAT5, MICAL2, MICAL3, MICU3, MID1IP1, MID2, MINDY2, MKI67, MKNK2, MLKL, MMD, MMRN1, MOB1B, MOB3C, MORN3, MPP7, MSC, MT1E, MT2A, MTMR8, MYO16, MYO1F, NABP1, NAMPT, NAP1L3, NARS2, NBEAL2, NBPF10, NCAPG, NCAPH, NCF4, NCR3, NDC80, NDRG1, NEDD9, NEFL, NFATC1, NFE2L3, NIBAN1, NKG7, NLRP3, NLRP6, NMRK1, NOC3L, NPC1, NR3C2, NRL, NSMF, NTNG2, NTRK1, NUF2, NUSAP1, OAS1, OASL, OLFM2, ORC4, OTUD3, PA2G4, PAK3, PAM, PARP15, PARPBP, PCNA, PCNX2, PCSK5, PDE4A, PDE5A, PDE7A, PDSS1, PELI2, PGAP1, PHF6, PIM3, PIP4P2, PIP5K1B, PITPNM2, PKMYT1, PKN3, PLAG1, PLAGL1, PLCL1, PLEK, PLK1, PM20D1, PMAIP1, PMCH, PNMA3, POLR2A, PORCN, POU2F2, PPP1R2C, PPP1R3F, PPP2R2B, PPP2R5B, PRC1, PRDM1, PRF1, PROB1, PRR11, PTGIR, PTMS, PTPN13, PTPN14, PTTG1, PUS3, PXK, PYROXD1, QTGAL, RAB24, RAB33A, RAB3IP, RASGEF1A, RASGRF2, RASGRP4, RASL11A, RCAN2, RCBTB2, REC8, RECK, RETREG1, REXO2, RFPL2, RFX2, RGPD1, RHEBL1, RIC3, RIMS3, RIN3, RIOX2, RIPK2, RLIM, RMP64, RNASEL, RNF157, RNF175, RPL22, RPL29, RPL36A, RPL41, RPS23, RPS5, RRAGD, RRM2, RTKN2, RTP4, RUFY3, S100A4, S100A6, SAMSN1, SARNP, SAT1, SCML1, SDCBP2, SEC14L1, SEC14L6, SELP, SELPLG, SEMA4A, SEMA5A, SEMA7A, SERINC5, SFMBT1, SGCE, SGMS1, SGO1, SGO2, SGPP1, SGSM1, SGTB, SH2D2A, SH3BGRL2, SH3RF3, SHMT2, SIKE1, SIRPB1, SKA1, SKAP2, SLAMF1, SLC12A6, SLC14A1, SLC16A1, SLC16A6, SLC1A4, SLC25A14, SLC25A19, SLC25A38, SLC25A40, SLC25A53, SLC27A3, SLC35D1, SLC35D2, SLC35F2, SLC36A4, SLC38A5, SLC39A8, SLC40A1, SLC41A1, SLC5A3, SLC9A9, SLCO4A1, SLFN12, SMCO4, SMIM3, SNRNP48, SNX10, SNX9, SOCS2, SORBS3, SOS2, SPART, SPC25, SPDYA, SPEG, SPP1, SPTSSB, SRM, SSBP2, ST6GALNAC1, ST6GALNAC4, ST8SIA1, STAM, STARD5, STARD9, STMN1, STT3B, SYNPO2, TADA2A, TAF1, TBC1D10A, TBC1D8, TBXAS1, TCAF1, TCF7, TDRD3, TEC, TGFA, TGFBI, TIMD4, TIPARP, TK1, TLCD5, TLR1, TMEM116, TMEM167B, TMEM200A, TMEM243, TMEM273, TMPRSS3, TMT1A, TNFRSF10D, TNFRSF11A, TNFRSF13B, TNFRSF18, TNFRSF1B, TNFRSF4, TNFRSF8, TNFRSF9, TNFSF8, TNIP1, TNIP3, TNPO1, TOB2, TOP2A, TOR4A, TP73, TPX2, TRDMT1, TRIM2, TRIM41, TRIP13, TROAP, TRPC1, TSHR, TSLIG3C, TTC24, TTK, TTN, TTYH3, TULP4, TXLNB, TYMP, TYMS, UBALD1, UBE2C, UBE2E1, UBE2E2, UBL7, UBXN8, UGP2, UHRF1, USP13, USP30, UTP3, UTS2, VDR, VIPR1, VPS54, VWA7, VWDE, WASHC3, WDR86, WHRN, XCL2, XKR9, XKRX, XPO4, ZBED2, ZBTB10, ZBTB32, ZBTB33, ZC2HC1A, ZCCHC14, ZCCHC18, ZDHHC14, ZEB2, ZFP14, ZFYVE9, ZMAT1, ZMYM2, ZNF124, ZNF141, ZNF155, ZNF25, ZNF280C, ZNF296, ZNF300, ZNF398, ZNF439, ZNF442, ZNF525, ZNF528, ZNF532, ZNF565, ZNF609, ZNF641, ZNF683, ZNF687, ZNF707, ZNF718, ZNF75D, ZNF780A, ZNF780B, ZNF852, ZNRF2, ZSWIM5, ZWINT, ZYX
Column: 41467_2020_17046_MOESM4_ESM.xlsx-I_868-Unnamed_7
Caption: from matched NI, I TDLNs, and tumors (see methods). We observed 2985, 868, and **1**  Supplementary Data 1

Genes (1587): A4GALT, AAAS, AARS1, ABCB1, ABCB8, ABCC4, ABCD2, ABHD13, ABHD17B, ABHD3, ABI1, ABR, ABT1, ABTB3, ACACB, ACAD9, ACAP2, ACOT2, ACOT8, ACOT9, ACP2, ACP5, ACSL4, ACSL6, ACTG2, ACTR2, ACTR3B, ACTR3C, ADA2, ADAM12, ADAM17, ADAM19, ADAM23, ADARB1, ADAT2, ADD3, ADGRE1, ADGRE5, ADK, ADO, ADPGK, ADPRH, ADRB2, ADRM1, ADSL, ADTRP, AFAP1, AFF4, AFG2B, AGO3, AGO4, AGPS, AGT, AGTRAP, AIFM1, AKAP13, AKIP1, AKR1C3, AKR1E2, AKR7A2, ALAS1, ALDH16A1, ALG11, ALG3, ALOX5AP, ALOXE3, ALS2, AMACR, AMMECR1L, AMPD3, ANAPC11, ANK1, ANKHD1, ANKRD10, ANKRD13A, ANKRD17, ANKRD22, ANKRD28, ANKRD44, ANKRD55, ANKS6, ANTKMT, ANTXR1, ANXA1, AOAH, AP5M1, APBA2, APOBR, APOOL, APP, ARAP2, ARFGEF1, ARG2, ARGLU1, ARHGAP15, ARHGAP18, ARHGAP26, ARHGAP5, ARHGEF3, ARHGEF35, ARHGEF9, ARIH1, ARL2BP, ARL4C, ASB2, ASB6, ASPSCR1, ATF2, ATF5, ATF7IP, ATM, ATOSB, ATP10A, ATP10D, ATP11B, ATP13A3, ATP1A4, ATP2A2, ATP2B1, ATP2B4, ATP5MC2, ATP6V0A1, ATP6V0A2, ATP6V0B, ATP6V1E1, ATP6V1G2, ATP9A, ATPAF2, ATRAID, ATXN7, AVEN, AXL, B3GALT6, B4GALT4, B4GAT1, BACE1, BACH1, BACH2, BAD, BAHD1, BARD1, BATF, BBLN, BCAT2, BCL2A1, BDKRB2, BEX2, BICDL2, BIRC2, BMAL2, BMF, BMPR1A, BPIFB1, BRD1, BRD10, BRD9, BRMS1, BRPF3, BTBD7, BTBD9, BTD, BTG1, BTNL8, C10orf88, C11orf71, C12orf42, C12orf60, C15orf61, C16orf54, C17orf75, C19orf25, C19orf47, C1orf122, C1orf162, C1orf226, C3, C3AR1, C9orf72, CA5B, CABLES1, CACNB2, CACNG1, CACNG4, CAMK1D, CAMK4, CAMKV, CANT1, CARD16, CARD8, CARD9, CARNMT1, CASP10, CASP8AP2, CASS4, CAST, CAVIN3, CBR3, CCDC137, CCDC141, CCDC28A, CCDC40, CCDC88A, CCL22, CCL3, CCL4, CCL5, CCND2, CCND3, CCNH, CCNL1, CCR2, CCR7, CCR8, CCSAP, CCSER2, CD177, CD200R1, CD226, CD27, CD300A, CD40LG, CD52, CD6, CD69, CD7, CD70, CD74, CD79A, CD79B, CD80, CD96, CDC14A, CDC42SE1, CDC42SE2, CDC5L, CDCA7, CDIP1, CDK17, CDK5R1, CDK7, CDKN2A, CDKN2B, CDKN2D, CDO1, CEACAM1, CEACAM6, CEMIP2, CEP120, CEP135, CEP55, CEP57, CEP83, CEP85L, CGA, CH25H, CHAC2, CHCHD1, CHD7, CHID1, CHLSN, CHMP2A, CHMP4A, CHMP4B, CHRAC1, CHRNA6, CHST10, CHST2, CHTOP, CHURC1, CITED2, CLDN3, CLEC2B, CLEC7A, CLIC2, CLIC5, CLIP4, CLN5, CLN6, CLTB, CMTM8, CNKSR2, CNOT2, CNOT6L, CNOT8, CNP, CNPY2, CNTRL, COA1, COASY, COCH, COL7A1, COL9A2, COMMD2, COMMD3, COMMD6, COPE, COPZ1, COQ2, COQ8A, CORO1B, CORO6, COTL1, COX5B, COX8A, COXFA4, CPD, CPE, CPNE7, CPSF4, CPT1A, CPTP, CRADD, CRBN, CREB1, CREB3L2, CREBRF, CRIPT, CRLF3, CRTAM, CRYBG1, CRYBG2, CSF1, CSF2RB, CSGALNACT1, CST3, CSTF2T, CTF1, CTLA4, CTNNB1, CTSC, CTSL, CTSW, CTTNBP2NL, CTU1, CUTA, CX3CR1, CXCL13, CXCR4, CYB561D2, CYB5R2, CYLD, CYP2U1, CYSLTR1, CYTH1, CYTH3, CYTIP, DCPS, DCTN3, DDIT4, DDT, DDX20, DDX28, DDX49, DDX54, DEK, DENND2D, DENND3, DENND4C, DERL1, DESI1, DGKA, DHDDS, DHFR2, DHRS7B, DHX9, DIPK2A, DIRAS3, DIS3, DKK3, DLG1, DMPK, DNAAF3, DNAJB6, DNAJC24, DNAL1, DNASE1, DNMT3A, DNPH1, DNTTIP1, DOCK11, DOCK3, DOCK6, DOCK9, DOHH, DOT1L, DPP4, DPYSL2, DRC9, DSE, DTD2, DTHD1, DUSP16, DUSP2, DUSP5, DUSP6, DUSP7, DYNC2H1, DYNLT3, DYRK2, E2F6, EAPP, EBI3, ECD, ECE1, ECEL1, ECH1, EDEM2, EDF1, EEF1A1, EEFSEC, EFHD2, EFNA3, EFR3B, EHBP1, EIF2AK4, EIF2B5, EIF4A1, EIF4EBP3, EIF4G2, EIF6, ELF4, ELK1, ELMO1, ELMO2, ELP3, EMB, EMC1, EMC8, EML4, ENDOG, ENPP1, ENTPD1, EOMES, EP400, EPC1, EPHA2, EPHA4, EPHX2, EPS8L1, ERI1, ERN1, ERVK3-1, ESCO1, ESYT1, ETS1, ETV1, EVA1C, EVC2, EVI2B, EVL, EXOSC4, EXTL2, F2R, F5, FABP5, FADD, FAIM2, FAM110A, FAM111A, FAM117B, FAM135A, FAM171A1, FAM174C, FAM193A, FAM217B, FAM222B, FAM227B, FAM50B, FAM78B, FANK1, FASLG, FASTKD3, FASTKD5, FBH1, FBLN2, FBXL3, FBXL6, FBXO2, FBXO34, FBXO45, FBXW10B, FBXW7, FBXW8, FCER1A, FDXR, FGFBP3, FGFR1, FGFR2, FH, FHL3, FIS1, FITM2, FKBP11, FKBP14, FKBP5, FKRP, FLT1, FLT4, FLVCR2, FN3KRP, FNBP4, FNDC3B, FNIP1, FOSL1, FOXN2, FOXP3, FRY, FSTL3, FTSJ3, FUT4, FUT7, FYB1, FYTTD1, FZD3, GAB3, GADD45A, GADD45GIP1, GALNT12, GALNT2, GAPVD1, GAREM2, GATA3, GATAD2A, GBP2, GBP5, GCC2, GCDH, GCH1, GCNT1, GCNT4, GEMIN7, GFI1, GFM2, GGA2, GGNBP2, GIMAP1, GIMAP4, GIMAP6, GIMAP7, GIMAP8, GINS3, GIT2, GJC3, GK, GLB1, GLB1L, GLB1L3, GLCCI1, GLIPR2, GLRX, GLT8D1, GM2A, GNAO1, GNB2, GNG4, GNG8, GNLY, GNPAT, GORASP1, GPA33, GPAM, GPATCH2L, GPATCH4, GPD1L, GPR135, GPR171, GPR18, GPR65, GPRASP1, GPSM1, GRAMD1B, GRAMD1C, GRB10, GRN, GSDME, GSTK1, GTF2F1, GTPBP8, GYG1, GZF1, GZMA, GZMH, GZMK, GZMM, HACD1, HADHA, HAP1, HAPLN3, HAUS2, HAUS3, HAVCR2, HDAC9, HDHD2, HEATR5B, HEATR6, HECW2, HERPUD2, HES4, HIBCH, HID1, HIF1A, HIPK1, HIVEP2, HIVEP3, HLA-DQA1, HLF, HM13, HMGB1, HMGB2, HNRNPH2, HOPX, HOXC6, HPGD, HPSE, HRAS, HS2ST1, HSD17B11, HSPB1, HTATIP2, HTRA1, HTRA2, HUS1, HVCN1, HYOU1, ICA1, ICAM1, ID2, ID3, IDI1, IFNG, IGBP1, IGFBP3, IGFL2, IKBKG, IKZF1, IKZF2, IKZF4, IL16, IL17RA, IL18RAP, IL1R1, IL1R2, IL1RN, IL2, IL21, IL21R, IL2RA, IL2RB, IL33R, IL7, IL7R, ILK, INAVA, INF2, INO80D, INPP1, INPP4A, INPP4B, INPP5F, INTS5, INTS6, IQCB1, IQCE, IRAG2, IRAK2, IRAK4, IREB2, IRGM, IRS2, IRX3, ISOC1, IST1, ITGA1, ITGA4, ITGA5, ITGAE, ITGAL, ITGB7, ITK, ITM2A, ITM2C, ITPK1, ITPKB, JAKMIP2, JAML, JAZF1, JDP2, JMJD6, JRK, JTB, KAT2B, KCNA3, KCNK2, KCNK5, KCNN4, KCTD1, KDM5A, KIAA0513, KIAA0930, KIAA2013, KIF21A, KIF21B, KIF3B, KLF12, KLF6, KLHDC1, KLHL2, KLHL22, KLHL35, KLRB1, KLRG1, KPNA5, KRT86, KRTAP16-1, L1CAM, LAD1, LAPTM4B, LAPTM5, LARGE2, LAYN, LCOR, LCP1, LEF1, LEKR1, LEPROTL1, LHFPL6, LIG3, LIPA, LIX1L, LMCD1, LMLN, LMO4, LOC102724159, LOC102724594, LPAR5, LPAR6, LPCAT2, LPIN2, LRIG2, LRP12, LRRC32, LRRC56, LRRC61, LRRC8A, LRRC8D, LRWD1, LSS, LST1, LTA, LTB, LTB4R, LTK, LXN, LY9, LYN, LYPLA2, LYPLAL1, LYSMD4, M6PR, MAGEH1, MAK16, MAMDC4, MAML2, MAN1A2, MAN2A2, MAP1LC3A, MAP2K1, MAP2K3, MAP3K8, MAPK13, MARCHF3, MARCHF6, MARVELD1, MAST4, MATK, MAU2, MAX, MBD3, MBIP, MBNL1, MBP, MCF2L2, MCL1, MCM5, MCOLN2, MCRIP1, MCTP1, MCTP2, MCUB, MEA1, MED1, MED12L, MED7, MEF2D, METTL27, MEX3C, MGAT4A, MICOS13, MIER1, MISP, MKS1, MLLT10, MMRN1, MMUT, MNAT1, MNS1, MOB3A, MORN4, MPDU1, MPHOSPH6, MPP3, MPST, MPV17, MRC1, MRM1, MROH8, MRPL11, MRPL23, MRPL33, MRPL4, MRPL41, MRPL43, MRPL44, MRPL52, MRPS24, MRPS26, MS4A6A, MSANTD3, MSL3, MSN, MTMR7, MTX3, MVB12A, MXI1, MYADM, MYG1, MYH11, MYO1E, MYO5C, MYO7A, MZB1, MZT2B, N4BP2, NAA16, NACA, NAPRT, NBPF8, NCK1, NCR3, NCS1, NDST2, NDUFA13, NDUFA2, NDUFAF3, NDUFB1, NDUFB11, NDUFB4, NDUFB7, NDUFB8, NDUFS2, NDUFS7, NDUFS8, NEB, NEFL, NEK4, NEK8, NELL2, NFATC2, NFATC2IP, NFATC3, NFE2L3, NFIL3, NFKBIZ, NFRKB, NFX1, NHLRC2, NIBAN1, NINJ1, NIPAL4, NKAPD1, NKG7, NLE1, NLRC3, NLRP3, NLRP6, NLRX1, NMB, NME2, NME3, NMRK1, NOD2, NOL7, NOP10, NPAT, NPDC1, NPIPB4, NR3C1, NR3C2, NR4A2, NRSN2, NSF, NSG1, NT5C, NTNG2, NTRK1, NUDT12, NUDT13, NUDT18, NUDT2, NUDT21, NUGGC, NUP107, NUP188, NUP214, NUP62, NXF1, NXPE3, OAZ1, OAZ3, OGFRL1, OPA1, OSBPL3, OSM, OVOL1, OXNAD1, PABIR1, PABPC1, PABPC1L, PAG1, PAM, PAOX, PAQR3, PARD6G, PARP11, PARP2, PARP3, PARP8, PCBP1, PCM1, PCNX1, PCNX2, PCSK1N, PDCD1, PDCD2L, PDCD7, PDE3B, PDE4A, PDE4B, PDE4D, PDE7A, PDGFA, PDHB, PDPR, PDS5A, PEDS1, PEPD, PER1, PEX1, PFN1, PGGHG, PGS1, PHACTR2, PHC1, PHC3, PHETA2, PHF10, PHF14, PHF20, PHF6, PHLDA2, PHLPP1, PIAS1, PIGF, PIK3AP1, PIK3C2B, PIK3C3, PIK3CB, PIK3CD, PIK3IP1, PIK3R1, PIK3R6, PILRB, PIM1, PIN4, PIP4K2C, PIP4P1, PITPNC1, PITX1, PIWIL4, PKIA, PKM, PKN2, PLA2G4C, PLAG1, PLAT, PLCB1, PLCD3, PLCG1, PLCL2, PLD3, PLEKHA5, PLEKHA7, PLEKHH3, PLEKHO1, PLIN2, PLIN3, PLS3, PLXND1, PM20D2, PMCH, PMPCB, PMVK, PNKD, PNP, POC1B, POLD4, POLI, POLR1E, POLR2B, POLR2E, POLR2H, POP7, POU2F2, POU3F1, PPCDC, PPIP5K2, PPP1R13L, PPP1R16B, PPP1R2, PPP1R26, PPP1R3F, PPP2R2B, PPP2R3A, PPP2R5C, PPP3CA, PPP4R3A, PPTC7, PRDM2, PRDX5, PRELID2, PRELID3B, PRKAA1, PRKACB, PRKAR1B, PRKD3, PRKX, PRMT1, PRMT2, PROB1, PRPF18, PRR5L, PSMB6, PSMC2, PSMC4, PSMD3, PSMD4, PSMD9, PSME4, PSMF1, PSTPIP2, PTDSS2, PTGER2, PTGER4, PTGIR, PTP4A3, PTPA, PTPN13, PTPRC, PTPRM, PTPRT, PUF60, PURA, PXDC1, PYROXD1, QPCT, QSOX1, QTMAN, R3HDM2, RAB33A, RAB38, RAB6A, RABGAP1L, RABGGTB, RAD54L, RADX, RALGAPB, RAPGEF1, RAPGEF3, RASAL1, RASAL2, RASGEF1B, RASGRP2, RASGRP3, RASSF2, RBBP9, RBKS, RBL2, RBM10, RBM22, RBM23, RBM42, RBM6, RBMS1, RCBTB2, RCC1L, REC8, RECK, RELB, RELCH, RESF1, RFLNB, RFNG, RGCC, RGP1, RGS2, RGS9, RHBDF2, RHEBL1, RHOD, RIBC2, RICTOR, RIF1, RIN3, RIPK2, RIPOR2, RNASE6, RNF125, RNF138, RNF157, RNF166, RNF181, RNF187, RNF19A, RNF5, ROMO1, RPL11, RPL12, RPL13A, RPL21, RPL26L1, RPL27A, RPL5, RPL9, RPP25L, RPRD2, RPS12, RPS14, RPS20, RPS27A, RPS27L, RPS3, RPS3A, RPS6, RPS6KA3, RPS6KA6, RTCB, RTKN2, RUNX2, RWDD2A, S100PBP, S1PR1, SAMD4A, SAMSN1, SAP30L, SARAF, SARM1, SART1, SASH3, SATB1, SBK1, SC5D, SCML1, SCML2, SCML4, SCRIB, SDC4, SDCBP, SDF2, SDF4, SDHAF2, SDHAF4, SEC24A, SEC61B, SEL1L3, SELENOH, SELENOI, SELENOW, SELP, SERINC5, SERPINE2, SESN1, SESN3, SETD3, SETDB2, SETMAR, SFI1, SFMBT2, SGK1, SGO1, SGPP1, SGPP2, SH2B3, SH2D1A, SH2D2A, SH3BGRL3, SH3RF2, SH3RF3, SHMT2, SIKE1, SINHCAF, SIPA1L1, SIRAL2, SIRT1, SLAMF1, SLAMF6, SLC12A6, SLC15A4, SLC16A1, SLC25A19, SLC25A4, SLC25A46, SLC26A11, SLC29A2, SLC2A13, SLC2A3, SLC2A9, SLC35B1, SLC35B2, SLC35F2, SLC37A1, SLC39A8, SLC41A2, SLC41A3, SLC5A5, SLC67A1, SLC6A8, SLC75A1, SLC7A5, SLCO4A1, SLFN11, SLX4, SMAD2, SMAD7, SMARCA2, SMIM3, SMPD4, SMURF2, SMYD2, SMYD4, SNAP47, SNRNP200, SNTB1, SNX2, SNX5, SNX9, SOCS2, SOCS4, SOCS7, SORBS3, SORL1, SOS2, SOX4, SOX6, SPAG7, SPAST, SPATA20, SPDL1, SPDYA, SPEN, SPINK2, SPON2, SPP1, SPRY1, SQSTM1, SRA1, SRGAP2, SRGN, SRP54, SRP68, SRR, SSB, SSH1, SSNA1, SSTR3, ST6GAL1, ST6GALNAC1, ST6GALNAC4, ST8SIA1, STAC, STAG1, STAG3, STAM, STARD4, STIMATE, STK10, STK17A, STK26, STRADB, STX16, STX1A, STX2, STXBP4, SUGP2, SUOX, SUPT20H, SUV39H1, SUZ12, SWT1, SYNE1, SYNGR2, SYP, SYT13, TAF5L, TAF7, TAGAP, TAGLN, TARS3, TBC1D19, TBC1D2B, TBC1D4, TBC1D8, TBCD, TBXAS1, TCERG1, TCF7, TCN2, TCP11L1, TDRD3, TEC, TENT2, TERF2, TESPA1, TFAM, TFF1, TGFB1, TGFBI, TGFBR2, TGFBR3, TGIF2, THADA, THAP12, THEMIS, THOC5, THRB, TIA1, TIAM1, TIGIT, TIMM10, TIPARP, TJP1, TLR1, TLR3, TMCC3, TMED1, TMED9, TMEM102, TMEM123, TMEM131L, TMEM134, TMEM156, TMEM167B, TMEM170B, TMEM178B, TMEM179B, TMEM187, TMEM200A, TMEM208, TMEM229B, TMEM238, TMEM243, TMEM250, TMEM273, TMEM38B, TMEM39B, TMEM62, TMEM65, TMEM71, TMOD2, TMPRSS6, TMTC4, TNF, TNFAIP3, TNFAIP8, TNFRSF10D, TNFRSF12A, TNFRSF13B, TNFRSF18, TNFRSF1B, TNFRSF4, TNFRSF8, TNFRSF9, TNFSF14, TNFSF8, TNFSF9, TNKS, TNPO2, TNS2, TOLLIP, TOMM40, TOP6BL, TOPORS, TOX2, TP53BP2, TP53INP1, TPP1, TPT1, TRABD2A, TRAF1, TRAF2, TRAF3, TRAIP, TRAPPC1, TRAT1, TRDMT1, TRERF1, TRIB2, TRIM16, TRIM26, TRO, TRRAP, TSEN54, TSHZ3, TSKU, TSLIG3A, TSPAN2, TSPAN33, TSSC4, TTC21B, TTC7B, TTI2, TTLL5, TTN, TTPAL, TUBA4A, TULP4, TXK, TXNDC17, TXNIP, TXNRD1, TYMP, UBAC2, UBALD1, UBE2M, UBE2Q2, UBL3, UBP1, UCK2, UCP2, ULBP2, UNC45A, UQCRC1, UROS, USP16, USP36, USP53, USP54, USPL1, UTRN, UTS2, UXS1, VASH1, VASP, VAV1, VDR, VILL, VKORC1, VNN2, VPS13A, VPS16, VPS72, WASHC2A, WDR1, WDR26, WDR35, WDR4, WDR46, WDR53, WDR59, WDR7, WDR86, WHRN, WIPF1, WNT10A, WNT10B, WNT3, WNT7A, WWC2, WWC3, WWTR1, XCL1, XCL2, XIRP1, XPO4, XPOT, XPR1, YIF1A, YPEL5, ZBED2, ZBTB10, ZBTB14, ZBTB26, ZBTB32, ZBTB35, ZBTB37, ZBTB48, ZBTB6, ZC2HC1A, ZC3H12C, ZC3HAV1, ZCCHC18, ZDHHC16, ZDHHC17, ZDHHC2, ZDHHC20, ZDHHC23, ZDHHC7, ZEB2, ZFAND4, ZFP1, ZFP28, ZFP3, ZFP30, ZFP36, ZFP36L2, ZFYVE28, ZMAT3, ZMYM6, ZMYND19, ZNF136, ZNF14, ZNF148, ZNF155, ZNF205, ZNF225, ZNF276, ZNF280C, ZNF281, ZNF283, ZNF286A, ZNF331, ZNF382, ZNF41, ZNF410, ZNF416, ZNF430, ZNF432, ZNF44, ZNF440, ZNF449, ZNF461, ZNF470, ZNF512B, ZNF518A, ZNF518B, ZNF548, ZNF550, ZNF567, ZNF57, ZNF577, ZNF585B, ZNF589, ZNF623, ZNF639, ZNF671, ZNF682, ZNF699, ZNF721, ZNF749, ZNF75D, ZNF771, ZNF790, ZNF791, ZNF80, ZNF800, ZNF805, ZNF83, ZNF831, ZNF836, ZNF841, ZNF844, ZNF845, ZNRD2, ZSCAN5A, ZSWIM3, ZUP1, ZW10, ZZZ3
Column: 41467_2020_17046_MOESM4_ESM.xlsx-T_1800-Unnamed_1
Caption: from matched NI, I TDLNs, and tumors (see methods). We observed 2985, 868, and **1**  Supplementary Data 1

Paper: PMC7324591 (part 1 of 2)
